Paper: PMC11872873
Gene lists read by software from the paper's tables and supplementary files (Rummagene). Names were converted to human gene symbols, whatever the organism studied; row order is not kept.

Column: 18_2025_5622_MOESM3_ESM.xlsx-DEGs-SYMBOL
Genes (240): RBM27, MASP2, LNP1, NDST2, TMEM204, RAB7B, TEX29, XRCC2, TCEAL5, MUSTN1, H2BC26, RPS4Y1, HRC, CSF2, BMP5, HLA-DOA, TTYH1, RNF157, TENM4, PCDHGB7, GPR55, H2BC18, TMEM229B, SUMO4, CER1, PCDHGC5, CD79B, PRG4, HOXD11, OIP5, GPC3, PCDHGC4, PCDHGB1, MATN4, MEOX1, IHH, JAKMIP1, RIMS4, ISG15, SPC25, BRCA2, SCT, MT1X, LRRC70, LIX1, NKD1, PDE4B, PLP1, H1-4, SPRN, CXCR5, NCF4, SORCS1, CD177, SERPINA5, SYT2, LPL, GUCY1A1, ATOH8, TLX3, CSRNP3, RBP4, PSG5, FAM78A, CLIC3, P2RY1, LRRC61, TLR1, HUNK, PLXNA4, ZSCAN23, HOXB8, FREM2, KCNC3, ASPM, DYNLT5, ZNF429, SP140L, SEMA6D, NPW, EGR2, SORBS2, H2BC21, PSG4, LYNX1-SLURP2, CPNE7, PIK3R3, MMRN2, ERCC6L, ANGPT1, FAM25G, SMN1, ZP4, CGB2, C5, GDF3, ADGRD1, TBX1, DNAJC28, DDI2, ZNF253, ANKRD37, TMEM169, ZFHX2, ZNF844, LIN7A, MT1E, ZNF658, ARHGAP11A-SCG5, NPPB, ALPG, TRIL, BGLAP, CKAP2L, IFT70A, ALOX15B, OR2I1, CENPVL3, SKA3, ZNF382, ATP1A2, CEBPZOS, EMILIN1, RHBDL3, GLT8D2, PARP12, H2AC8, SLC16A12, MKI67, HSPA6, MFAP4, APLNR, COL2A1, KISS1, SYT4, G0S2, CMKLR1, CMPK2, A2M, MTUS2, INSYN1, SEZ6L, HSH2D, IL18R1, MYEOV, CHGB, PNMA8B, KRABD1, C7orf57, MT2A, RYR2, DLGAP5, ZNF469, BMP10, PDIA2, PRKN, DCDC2, SCX, NYNRIN, DHFR2, ADAMTS19, SUN3, NUTM2D, GJD2, PAPPA2, ZSCAN4, H2AC18, VRTN, PPP1R16B, STYXL2, TMEM132C, TRIM49C, LEFTY1, KIF24, ZNF280D, KDM4D, TMEM217, SPTSSB, RASL12, FAM25C, EOMES, PRKG1, LPAR4, USP51, GDF15, PLA2G7, KISS1R, GABRP, HLA-G, MT1F, VTCN1, SMCO3, EGR1, ALX3, FMC1-LUC7L2, PPP1R10, FRK, ST6GAL2, STON1-GTF2A1L, FOXF1, LEFTY2, AOX1, MIXL1, SEC16B, KCNA6, EMX1, CEMP1, SPINK5, CD300A, ZNF594, PDE3B, PTGES3L-AARSD1, OAS1, NXPH2, ZNF214, SP5, PRRX1, GINS4, TNNI1, SLITRK5, C19orf33, GADD45G, EXOC3L2, ZNF189, SYN3, KHDC1L, SPARCL1, ISLR, FOSB, XKR5, ZFHX4, ISM1, H3Y1, COXFA4L2, PDE3A, BARX1, SENP8, ENPP2, CDRT4, ZNF724

Column: 18_2025_5622_MOESM3_ESM.xlsx-DEGs-ENSEMBL
Genes (237): HSH2D, NUTM2D, OIP5, LIN7A, SYT2, KCNC3, H2BC26, CGB2, TENM4, PCDHGB7, ARHGAP11A-SCG5, BMP10, PDE3A, HLA-G, SORBS2, EXOC3L2, FRK, SCT, ZNF253, CENPVL3, ZNF724, RNF157, GADD45G, SCX, GDF15, RYR2, ZP4, VTCN1, CER1, TRIM49C, HSPA6, EGR2, FOSB, MT1X, LRRC61, ENPP2, ZFHX4, LPAR4, LEFTY2, SMN2, TMEM229B, SPARCL1, EGR1, COL2A1, KISS1R, ZNF189, ATOH8, PIK3R3, PRKG1, TLR1, C7orf57, MTUS2, H3Y1, MASP2, HRC, RASL12, A2M, GPR55, CHGB, IL18R1, SYT4, ASPM, MEOX1, NKD1, HUNK, COXFA4L2, LPL, GABRP, INSYN1, SPC25, CKAP2L, EMILIN1, GUCY1A1, TTYH1, HOXD11, ZNF429, SPRN, XRCC2, IFT70A, H2BC18, MT1F, PAPPA2, ST6GAL2, RBP4, STYXL2, KDM4D, LOC127814297, BGLAP, PCDHGB1, ISG15, MIXL1, MT2A, KCNA6, LYNX1-SLURP2, SENP8, SEMA6D, LEFTY1, SPINK5, TMEM169, PRKN, CLIC3, CXCR5, SP5, CDRT4, LIX1, PDE4B, C19orf33, STON1-GTF2A1L, SLC16A12, ISM1, ISLR, SORCS1, H1-4, TLX3, TMEM217, TCEAL5, BMP5, GJD2, ALX3, TMEM132C, PDIA2, LNP1, PNMA8B, P2RY1, PPP1R16B, IHH, AOX1, TBX1, CMKLR1, ALPG, PARP12, FOXF1, CD177, G0S2, BARX1, C5, ALOX15B, GPC3, GINS4, FAM78A, MYEOV, ZFHX2, ZNF469, CSF2, SPTSSB, CD300A, VRTN, FAM25G, BRCA2, PCDHGC4, JAKMIP1, SLITRK5, TEX29, SYN3, PRG4, XKR5, PTGES3L-AARSD1, MATN4, NXPH2, RHBDL3, SUMO4, KRABD1, SP140L, MFAP4, SMCO3, IFT70B, CMPK2, ADGRD1, CD79B, EOMES, MUSTN1, APLNR, ANKRD37, ATP1A2, OAS1, ZNF658, EMX1, ADAMTS19, USP51, TNNI1, ZSCAN4, ERCC6L, RIMS4, RAB7B, ZSCAN23, SEZ6L, KHDC1L, PCDHGC5, FMC1-LUC7L2, DYNLT5, PSG4, FREM2, CEBPZOS, CSRNP3, MKI67, GLT8D2, HOXB8, PLA2G7, KIF24, DHFR2, RPS4Y1, TRIL, LRRC70, ANGPT1, PLP1, KISS1, SERPINA5, HLA-DOA, DNAJC28, ZNF382, GDF3, ZNF214, SUN3, CEMP1, NPW, DDI2, H2AC18, H2BC21, PDE3B, TMEM204, SKA3, PRRX1, MT1E, MMRN2, ZNF594, NPPB, PLXNA4, DCDC2, PSG5, CPNE7, NYNRIN, OR2I1, NCF4, DLGAP5, H2AC8, FAM25C, PPP1R10
